Paper: PMC9174458
Source: Rummagene, which extracts columns of genes from supplementary tables. Genes are given as human symbols even where the study used another organism, and not in the table's order.

Column: Table_4.xls-CSvB_Only_Up_282-Unnamed_2
Caption: serum samples that were subjected to our metabolomic analysis. We detected a total of 26,1**4**  Differentially expressed transcripts  Click here for additional data file
Genes (161): SPESP1 DDA1 PTOV1 TELO2 SRRM2 ZNF684 ZBTB37 DYRK2 SMPD1 WDR24 TGDS WDR4 ZNF639 NEU4 ALDH1A3 AKT1S1 KPNA2 BTBD2 CCR6 IER5L SH3BP5L GNAT2 ZNF579 BNIP3 SLC2A4 DNAJA4 PLP2 RAB25 DPH2 C18orf21 VTI1B KRT10 ZCCHC9 MCOLN1 ZSCAN31 NQO1 CHCHD4 MRPL17 ZNF584 DDX39A TBXA2R PPP1R3D PIH1D1 SNRNP70 SUGP1 SHARPIN TP53INP1 PTPRCAP TRADD SPATA2L NME9 TXNDC11 TRMT1 DNASE1L1 HSP90B1 MAP4K1 ITGA4 SYSRN PRPF6 STAP2 PRPF39 UPK2 EED ACIN1 HYPK BAMBI LAMP1 GPSM3 LRRC18 CCL1 CHMP2A MBOAT7 FAM53C NIT2 ZBTB12 MIDN MMP23B SERTAD2 NECAP2 PDCD5 SDR16C5 R3HDM4 SPI1 TM2D2 CLDN6 HES1 FFAR2 TAGAP PIMREG TRIB1 GSDMA ZRANB2 MFSD12 REG4 SDR39U1 C14orf93 SLK RNF40 CHID1 CEP55 PERCC1 NOL6 PCBP4 LURAP1L EEF2 PNISR GFAP DNAAF1 EIF3F EXOSC1 SYP TRIR SLC25A19 HMGN3 THG1L FOXL3 USP38 FAM43A SNRNP48 ALOX12B RND3 APLP1 JADE2 CDKN1B NR1H2 KRT1 TRIP10 ACTR10 MRPS26 PRPF4 POLRMT ELOVL4 BHLHA15 MBD2 EIF1AD ATOSB SLC35G1 ID1 USH1G MT-ATP8 CLDN15 RCSD1 OLFML2A NCBP2 API5 FABP3 ULK3 BCCIP HSPE1 CCR7 STAR SF3B2 BAP1 S1PR1 CC2D1A MFNG IKBIP MTMR11 GRK6 ZNF467 ZACN

Column: Table_4.xls-CSvB_Only_Down_281-Unnamed_2
Caption: serum samples that were subjected to our metabolomic analysis. We detected a total of 26,1**4**  Differentially expressed transcripts  Click here for additional data file
Genes (79): MMGT1 WDR53 MAPK8 BMP15 ZNF518A NKAPL SMIM33 CTSV IDI1 SHISA3 DIRAS2 TPRG1L LRRCC1 EPHX4 SLC25A40 HHEX KCNV1 IL1A KDR HSF5 OR6Y1 SCAND1 LYZL6 CRIP3 SDR42E1 SLC9A2 CLEC19A PTBP2 GATM ENKD1 HLX ANAPC4 SMIM15 TBCCD1 OSER1 NKX2-4 BMPR1A NPVF COX19 WEE1 IRS1 NAA25 UBD METTL5 HKDC1 A4GNT SPA17 BPIFA3 KRT39 OR2K2 CATSPERT MBD6 MTX3 HAUS1 TTK CD8A MDP1 GJB5 ASCL5 SLC10A2 RAB42 TMEM17 ACTRT3 CD69 SLITRK3 PPID TMEM14A ZNF235 FOXI3 SLC33A2 C1QC CDC27 PKD2L1 ZFAND1 RLF ASPM TCTN2 CDC45 KRT77

Column: Table_4.xls-pVADvB_Only_Up_72-Unnamed_2
Caption: serum samples that were subjected to our metabolomic analysis. We detected a total of 26,1**4**  Differentially expressed transcripts  Click here for additional data file
Genes (20): JMJD8 PSMD10 CPSF6 FAM50B AP3S2 KBTBD13 TPBG RLIG1 PPP1R3B CXCL8 HMGN4 FZD8 RASL10A RPRM OIT3 ERICH4 RFXANK ODAM CLBA1 RASIP1

Column: Table_4.xls-pVADvB_Only_Down_78-Unnamed_2
Caption: serum samples that were subjected to our metabolomic analysis. We detected a total of 26,1**4**  Differentially expressed transcripts  Click here for additional data file
Genes (29): CPNE1 POLR2E TSPYL1 NKX2-5 DCLRE1C MAT2B MSC SUMO3 MICOS13 NIFK ENPEP GJC1 RBPJL KIF22 ZNF281 MORF4L2 RBM15 CLEC2L PGLYRP3 NARS1 SLC25A5 FUS PTH1R ARRDC3 GP9 KLK12 OR2Z1 TAS2R3 GIMAP2

Column: Table_4.xls-CSvB_pVADvB_Up_32-Unnamed_2
Caption: serum samples that were subjected to our metabolomic analysis. We detected a total of 26,1**4**  Differentially expressed transcripts  Click here for additional data file
Genes (14): GPR75 ACD KBTBD8 ARMCX6 TRAPPC2B NKX6-3 ARFGAP2 LENG8 METTL23 HOXD1 STARD3 ZAR1 CCIN BTBD18

Column: Table_4.xls-CSvB_pVADvB_Down_19-Unnamed_2
Caption: serum samples that were subjected to our metabolomic analysis. We detected a total of 26,1**4**  Differentially expressed transcripts  Click here for additional data file
Genes (5): RSPH9 NDFIP2 LYSET WDR77 GNAT1

Column: Table_4.xls-pVADvCS_Only_Up_238-Unnamed_2
Caption: serum samples that were subjected to our metabolomic analysis. We detected a total of 26,1**4**  Differentially expressed transcripts  Click here for additional data file
Genes (62): CDKN2AIP BTF3L4 A1CF CTH ERI1 PPP2CB WNT8A CFAP263 PTH XPA YDJC ARL14 FBXO2 SYCP3 LAPTM4A SPIN4 KLF14 RTL6 GABRE VSTM5 CKAP4 FASLG ZNF711 CRY1 WDR54 ESRP1 TMC8 OR10D3 RBM45 REDIC1 TLR4 VSX1 OR11H7 SLC7A4 OOSP3 WDR17 SAR1A GPRC6A TSGA13 TULP1 PGK2 GJA10 TXNDC8 COA4 TBR1 CMTR2 TDO2 RBP4 GYS2 PRM2 GJB4 ARMCX3 MATN4 TMCO5A FANCI ITM2A PRPS1L1 EPHX3 ANKRD40CL ELP6 PGLYRP1 TIPIN

Column: Table_4.xls-pVADvCS_Only_Down_246-Unnamed_2
Caption: serum samples that were subjected to our metabolomic analysis. We detected a total of 26,1**4**  Differentially expressed transcripts  Click here for additional data file
Genes (157): UPF3B TYROBP GNL2 CDV3 CSRP2 LRRC51 PKN1 PES1 ZC3H13 URM1 MGAT2 CERS2 BRI3 ELF5 CREB3 MTARC2 KLK14 SEMA6C VPS51 PABPN1 ARL13A SPHK1 SIRT1 GOT1 FBXO28 HNRNPA2B1 MRPL16 INS SAXO5 ASPNAT FAM187A ZNF34 CDK2AP2 TMED3 MEN1 RWDD1 SERBP1 MED18 TMEM150A EIF4EBP1 TSLIG3C SHISA5 SLC35H1 AIP CDKN2B TRAFD1 OR2M4 IGFBP5 KDM6B LIN7B SACK1H ABCB8 AGMAT ROMO1 FAM177B CNNM4 ARHGAP45 ADPRH TGFB1I1 ZBTB18 GP5 DHRS13 NDUFB11 EXO1 AVPR1B HSP90AB1 NUCKS1 OAZ1 EIF2B4 BECN2 RPAP1 CAPNS1 DOHH RRBP1 EMC4 ADGRG3 MIS18A IL27RA TRH C3orf38 ZNF23 ETHE1 FAM124B COX20 SLC27A1 ING1 ANGPTL4 MSL3 S100A8 MYO1C LEPROTL1 STC1 PPP1CA ALDH3B2 KDM8 RPL36A-HNRNPH2 GEMIN7 HNRNPU RPS29 FABP4 RIT1 MPDU1 MRTO4 PEX5 SLC25A37 KCNAB3 B9D2 EVPL PLPBP RBM25 EMX2 ACP4 DMWD PROX2 HDGF C1orf174 REEP2 PRKACA UBE2J2 AKT2 ELOA BICDL2 FZD10 PSMB10 NKG7 PSCA VARS1 CASKIN2 FAM167B TMEM200C ARPC5 PTGES3L PGLYRP2 ERH ZMAT5 ENO2 MRPL28 AHCY RCC1 MLNR JAM3 UBXN6 CISH LTAP1 DACT3 DPYSL4 BRD7 MYL12A TNF ACAT1 POGK SH2D2A C1orf115 EIF3I RFC2 CHCHD10 NOLC1

Column: Table_4.xls-CSvB_pVADvCS_Inv_315-Unnamed_2
Caption: serum samples that were subjected to our metabolomic analysis. We detected a total of 26,1**4**  Differentially expressed transcripts  Click here for additional data file
Genes (146): ATP5ME ZPBP E2F4 UBC MTRF1L GPR152 PDIA4 PPP6R1 FBXL16 CDC42SE1 SCAMP4 YY1 NEK8 RMDN3 NTMT1 E2F1 ACKR1 HOXA2 ZNF628 KRT20 HYOU1 PHETA1 GPR50 OR6X1 LY6G6C DCAF15 RIOK1 YIPF4 DYRK3 PLEKHF1 MTURN FAM50A PRKAG1 ZNF251 SLC25A3 CD3D MORN4 RBBP6 PIP5KL1 YOD1 PSMA7 PXT1 OR4D10 CD37 CYP2R1 RASSF7 GIGYF1 GPR61 GZMA SLC9A3 TRIM56 TUBB2B RAB39B LMOD2 SURF2 GPANK1 LRRC34 CCDC28B TUBB6 GPN1 CYB561D1 RNASE10 ZNF646 ISG20L2 EPO CD151 LAMP5 MLLT6 CNP UQCRQ SSC4D MFAP1 NOAZFP LHX6 CSNK1D CARD19 PRDX5 ZIC5 HTD2 MTSS2 TUFT1 ID3 MTNR1A TMEM229A CST6 FBRS GPR150 SH2B1 GIMAP8 TP53I3 DDAH2 HTR1B TIMM10 MAP3K3 ING2 AGFG2 PRSS22 C1orf53 PHF5A ANKRD34B NOP53 LARGE2 YWHAH SFTPC TMPRSS11B SPATA7 SRSF1 PCMTD2 MTERF2 NOL7 DNAI2 PLA2G2A HSD17B1 PSMB9 VTN C6orf52 TBX20 DCTN3 PRRT3 SLC18A3 INTS7 ZNF630 SASH3 IK RBM15B MAD2L2 TSPAN31 REX1BD TBX10 RNF166 FEN1 OR13C8 POU3F1 KLK11 ZNF689 LRRC45 NAA40 USE1 TMEM254 TRIM23 INSL3 S1PR3 PRSS16 SRSF9 SRSF11 IZUMO2

Column: Table_4.xls-pVADvB_pVADvCS_Down_21-Unnamed_2
Caption: serum samples that were subjected to our metabolomic analysis. We detected a total of 26,1**4**  Differentially expressed transcripts  Click here for additional data file
Genes (10): DVL2 PCNA FOXD3 H2AC21 TADA1 KCNA10 ING4 CORT GPR62 CLPP
